Paper: PMC5373957
Gene lists read by software from the paper's tables and supplementary files (Rummagene). Names were converted to human gene symbols, whatever the organism studied; row order is not kept.

Column: v1.xml-Table_8-Cytokine
Genes (5): CCL2, IL4, IL5, IL6, VEGFA
